Gene lists read by software from the paper's tables and supplementary files (Rummagene). Names were converted to human gene symbols, whatever the organism studied; row order is not kept.

Genes (7): UBC, CADPS, RPL4, LDHA, CPT1B, S100A14, KLK5
Column: DataSheet1.pdf-0-Gene

Genes (46): FCGBP, RASL10A, SEPTIN11, PHKG1, SPP2, EBF1, SCN3B, KLK5, ACSM3, TRAPPC1, AARD, ITGA10, MLC1, KRT24, DPYD, SREBF2, KLK8, PRDM16, CCDC197, TUB, NEK5, STARD8, VGLL3, IKZF3, BCL11B, CD200, CADPS, PHETA2, CP, PTP4A3, MCOLN3, CLDN11, KCNE4, SULF1, TOR4A, DEGS2, MYD88, PDZRN3, CACNA1D, SSTR2, UNC79, ULBP1, IGSF9B, TXN2, CFAP44, KIAA0319
Column: DataSheet1.pdf-15-Gene_id; DataSheet1.pdf-15-Gene_name

Genes (54): SRPX2, ANKRD36B, LY6E, CYBA, TRANK1, BCAR3, PLCXD2, CLEC2B, MDK, ORAI1, SREBF2, KLK5, GALE, PLEKHG6, S100A14, APCDD1L, COPZ2, KRT24, CPT1B, IGSF9B, LMOD1, AXL, SHPK, RPS18, LRRC61, PTGS2, CTSC, CYP26B1, STAR, H2AC25, APEX1, TOR4A, PSMB10, EIF4EBP3, TIGD3, CREG1, SLC16A2, REM2, CADPS, HES6, DIPK1B, SUGCT, SLC39A4, SCCPDH, IRS4, SNTA1, EPHA8, ACP5, CD151, AK1, DNPH1, SMIM1, PKN1, BBC3
Column: DataSheet1.pdf-16-ENSG00000116711; DataSheet1.pdf-16-PLA2G4A

Genes (57): EFNA2, CHRNA4, NECAB1, SPON1, GRIP2, SLITRK2, GPR82, LIAT1, MLANA, SLIT3, HCN1, SMIM47, SLCO2A1, SUGCT, SIGLEC6, LGI1, IRX5, OR4K2, CHST9, TNIK, LRRC3B, CADPS, SLC6A15, PLCL1, TRHDE, GRIN2C, C7, KCNK10, ISG20, NR5A2, ABCB5, GABBR2, DNAJC6, GXYLT2, POTEI, SPARCL1, PTP4A3, APOA2, SCN2B, KLK5, CREB5, ADAMTS18, ULBP1, CSMD3, FAT4, CD151, KLK8, PPP4R4, DEGS2, GPR174, CYP8B1, IRF4, MDGA2, FAM221B, BHMT2, PTGES3L-AARSD1, ORAI1
Column: DataSheet1.pdf-17-ENSG00000131941

Genes (56): CHST9, ORAI1, C7, PLCL1, TNIK, LRRC3B, PTGES3L-AARSD1, POTEI, CSMD3, ISG20, GPR82, SCN2B, MLANA, GPR174, GABBR2, ADAMTS18, SPON1, LIAT1, SLITRK2, FAM221B, DEGS2, ULBP1, APOA2, EFNA2, CHRNA4, KLK5, GRIN2C, SLIT3, DNAJC6, CYP8B1, BHMT2, MDGA2, ABCB5, SLCO2A1, OR4K2, SLC6A15, LGI1, SIGLEC6, PPP4R4, CADPS, SUGCT, SPARCL1, GRIP2, IRF4, NR5A2, CREB5, KCNK10, TRHDE, PTP4A3, KLK8, GXYLT2, FAT4, IRX5, HCN1, NECAB1, CD151
Column: DataSheet1.pdf-17-RHPN2

Genes (57): PSG2, NOX4, STMN4, SNX20, SHE, PGM5, PIP5K1B, IGSF9B, MAPT, HHIPL2, HEPACAM, AXIN2, CD180, SCN1A, POU2AF1, GALNT8, LMOD3, LGR6, FGFR1, LAMA4, GLI2, CASP14, EPHA10, CDH7, SLC14A1, FAM184B, FLT4, CTXND1, JAKMIP2, CDH19, THRB, ELN, KCNJ6, DNAAF1, CPNE5, OR2A1, PAX3, F2RL3, PYGO1, SEMA3D, RBMS3, SMIM33, NOS2, FAM135B, COL14A1, GPR132, ARK2C, TDRD5, MUCL1, TRAPPC3L, HEMGN, FFAR2, VENTX, TCF4, ONECUT3, OR2V2, PTPRZ1
Column: DataSheet1.pdf-18-ENSG00000123243; DataSheet1.pdf-18-ITIH5

Genes (58): EPHB1, LRAT, ZDHHC11B, POTEM, GRIA1, SLC17A7, ALG1L2, MEIS2, TPM2, POTEC, PCDH9, LAX1, TMEM132A, RBM24, LRRC17, C2CD4A, PPP1R3B, LZTS1, CACNB2, PLAG1, SSTR2, AGBL1, SLITRK5, ASB4, TSHR, CDH12, OR7D4, STK33, CHRNA7, APCDD1L, OR5T2, CYP46A1, COL5A1, MYLK3, FCGBP, BEST3, APOL4, OR5A2, SAMD14, GNAT1, AKT3, GABRD, ANKS1B, SAMHD1, OR10H5, CYTIP, EML5, ITK, CTCFL, KCNK12, MCF2L, OR2A5, CLSTN2, KLHL6, NPIPA9, RND1, SCRG1, CHPT1
Column: DataSheet1.pdf-19-ENSG00000164287; DataSheet1.pdf-19-CDC20B

Genes (58): ABHD14B, KIAA0319, ODAD1, PLA2G4A, TPI1, HS6ST2, TMED9, ADAMTS9, DLG4, CHST11, ACSM3, BCL7C, PDZRN3, MPDU1, CACNA1A, GABBR1, CCDC180, CLEC11A, KCND3, ARHGAP15, GLB1L3, CEBPA, SLAMF6, GRK3, CIITA, RAB4B, ADAM8, PSMD10, CFAP44, PSMA7, MICAL3, DYNC1I1, THEM6, WFDC1, CACNA1D, MRPS23, GALK1, CARMIL3, CDK14, TALDO1, COA6, CPT1B, GPRASP1, H2AJ, PJVK, PHETA2, ZNF334, SULF1, H1-10, TMEM42, SLC25A27, NOSIP, NIT2, MRPL4, CHST6, RBM42, FBN1, SZT2
Column: DataSheet1.pdf-20-ENSG00000142408; DataSheet1.pdf-20-CACNG8

Genes (58): CYB5R2, UBL4A, TUSC2, RAB38, CYC1, AEN, SLC61A1, H4C16, STING1, FKBP8, SMDT1, CTSH, FBXW9, GPR108, PEX11G, UNC93A, LAPTM4B, PRDX6, AGPAT2, CISD3, ATAD3C, TNFRSF10D, SLC35B2, TMEM205, NAGA, SLC25A5, RAET1G, CIB1, CRB3, NR2C2AP, ATF4, SLC45A4, PEX39, STAP2, CPTP, SHPK, CDR2L, DYNC2I2, POLR1H, PLIN3, WNT3A, PINLYP, MIIP, TMEM216, RPS19BP1, C14orf119, GDPD2, BAK1, PPP1R35, AP1S1, SLC37A2, CFL2, YDJC, SLC49A3, JAGN1, DDOST, C11orf68, NOP16
Column: DataSheet1.pdf-21-ENSG00000176485

Genes (57): AGPAT2, JAGN1, WNT3A, FBXW9, AP1S1, CTSH, TMEM205, ATAD3C, DYNC2I2, RAET1G, UNC93A, GPR108, STING1, RAB38, STAP2, UBL4A, ATF4, TNFRSF10D, PLIN3, PEX11G, MIIP, DDOST, TUSC2, SLC25A5, LAPTM4B, CFL2, SLC35B2, POLR1H, PRDX6, NOP16, FKBP8, C14orf119, SLC45A4, SMDT1, AEN, CDR2L, NR2C2AP, RPS19BP1, CYB5R2, SLC49A3, SLC61A1, BAK1, SLC37A2, CRB3, GDPD2, PPP1R35, CYC1, PEX39, CISD3, SHPK, CIB1, TMEM216, C11orf68, YDJC, PINLYP, CPTP, NAGA
Column: DataSheet1.pdf-21-PLAAT3

Genes (58): BLOC1S2, DPM3, RBX1, COMMD5, CAPNS2, NENF, CYS1, PUSL1, VAMP8, CLMB, PODXL2, SLC12A8, SSR2, MRPL41, NAGS, S100A14, ALDH3B1, SS18L2, CARHSP1, MICOS13, CALML3, RPP25L, AKR1A1, ST6GAL1, LTAP1, UBXN10, SLX1A, EMC3, GLO1, PRSS8, SLC1A5, RAB1B, SVBP, CHCHD1, NR1H2, CKS1B, CDIPT, ARF4, AXL, CKLF, PAM16, NDUFS7, NRM, OXLD1, ETHE1, CTSC, TEN1, VPS25, S100A16, PGAM1, PSMB4, ULBP2, NBDY, SURF1, PKN1, PRSS27, SERTAD3, PIN1
Column: DataSheet1.pdf-22-ENSG00000130522; DataSheet1.pdf-22-JUND

Genes (58): TMEM208, VKORC1, AVPI1, SLC16A2, CIAO2B, TUSC1, NUBP2, DNPH1, LYPLA2, EXOSC5, AIMP2, ZNHIT2, AMN, ATOX1, ID3, MRPL14, LSM10, RPLP1, ATP5MC2, SULT1A1, APRT, TPGS1, TMEM59, NDUFAF8, TSPAN1, NDUFB7, SCO2, SLC16A1, MAP1LC3A, MPG, ZNF581, URM1, TMSB4X, PRDX3, CLDN4, PDLIM1, KGD4, TAX1BP3, MIEN1, SNTA1, CDH8, MRPL15, LSM7, TMEM141, RAC3, MYEOV, MTHFD2, PLLP, RNF181, NME3, SERTAD1, ASPG, TMEM187, HINT2, ZNF524, UGT1A6, AURKAIP1, REEP6
Column: DataSheet1.pdf-23-ENSG00000166289; DataSheet1.pdf-23-PLEKHF1

Genes (57): CLEC2B, TEF, FBXO6, BAD, RPS13, SNCG, SLCO4A1, TRAPPC2L, RANGRF, TLE5, JOSD2, SMIM26, RHOG, CARD19, TNFRSF21, RYR1, SSNA1, LYPD2, PET100, APH1A, EIF6, FAU, PRDX1, DAD1, DCTPP1, LAGE3, APOM, EIF4EBP3, C12orf56, NDUFA13, F2RL1, ISG20, PCOLCE2, MTX1, SLC16A3, TIMM17B, TREX1, SLC25A3, CHCHD2, RPA3, RPS9, NDUFB6, POU2F3, PSMB10, POLR2I, ID1, VGLL1, TMEM147, TOR4A, SELENOH, ACAP1, RPL10A, MAD2L2, CCDC85B, CAPS, COX14, SMIM5
Column: DataSheet1.pdf-24-ENSG00000183628

Genes (58): JOSD2, SLC16A3, F2RL1, SSNA1, COX14, PET100, TLE5, TNFRSF21, CAPS, APOM, POU2F3, SLCO4A1, FAM174C, APH1A, MAD2L2, SMIM5, EIF6, PSMB10, TEF, VGLL1, TRAPPC2L, LAGE3, CARD19, RPS13, TMEM147, SELENOH, RPA3, CHCHD2, ACAP1, EIF4EBP3, RHOG, C12orf56, SLC25A3, FAU, DAD1, MTX1, TREX1, ID1, RPS9, BAD, SNCG, CLEC2B, RYR1, PRDX1, TIMM17B, NDUFA13, LYPD2, CCDC85B, RPL10A, TOR4A, POLR2I, SMIM26, FBXO6, DCTPP1, PCOLCE2, RANGRF, ISG20, NDUFB6
Column: DataSheet1.pdf-24-DGCR6

Genes (58): S100A4, VSIR, RNASEK, TSPAN4, MCRIP1, SERF2, GSTO1, WDR83OS, CREG1, FOSL1, PSMB3, LRRC61, PSENEN, COPE, NMNAT2, TMEM256, SELENOW, UQCC5, COX6B1, C19orf33, TICAM1, SF3B5, ISOC2, AKR1B1, CHCHD5, PRR7, NMB, GABARAP, MZT2B, FEZ1, SNRPB, CYBA, DGCR6L, BACC1, ACAA2, RTP4, RPRML, HPDL, LIAT1, CYP26B1, RPS19, CD151, DMAC1, MMEL1, NDUFA2, H2AC25, TMEM258, UBL5, MRPS12, FTL, DYNLRB1, C12orf57, ASF1B, SDCBP2, BBC3, CMTM7, BIK, OTOP2
Column: DataSheet1.pdf-25-ENSG00000146938; DataSheet1.pdf-25-NLGN4X

Genes (56): EIF3L, GCHFR, SUGCT, H2BC26, HSPB2, NDUFA7, TMEM265, H4C6, UBA52, CYSRT1, TMEM238, ETV7, TMEM160, ADIRF, RPS5, H2BC12, ELOB, SIVA1, ALKBH7, CLDN3, GAPDH, IFI30, SMIM22, ZNF593, COX8A, TMSB10, TSPO, ATP6V0B, RPL10, RPL9, TIMP3, STAR, RPL18A, TMEM35B, NOP10, UQCR11, CIST1, KRT40, SCAMP5, MIF, RPS14, FXYD3, MTLN, SPINK7, RPS18, RPL29, SLC6A15, ORAI1, RPL39L, COX7A1, COPZ2, CCDC167, SLC39A4, STAB1, BBLN, RPL23A
Column: DataSheet1.pdf-26-ENSG00000146066

Genes (55): SPINK7, RPL29, IFI30, ETV7, CLDN3, TSPO, UQCR11, ZNF593, TMSB10, RPL39L, H4C6, HSPB2, SIVA1, EIF3L, MIF, ATP6V0B, SUGCT, ALKBH7, SLC39A4, NDUFA7, GCHFR, TMEM35B, GAPDH, COX7A1, TMEM238, SCAMP5, STAB1, TMEM265, BBLN, CCDC167, H2BC12, RPL18A, RPL10, COX8A, RPS18, FXYD3, ADIRF, TIMP3, KRT40, ORAI1, ELOB, RPS14, RPS5, TMEM160, COPZ2, SMIM22, MTLN, UBA52, NOP10, H2BC26, STAR, SLC6A15, RPL9, CYSRT1, RPL23A
Column: DataSheet1.pdf-26-HIGD2A

Genes (28): RPS29, H4C12, VWC2, EVA1B, LMOD1, ISG15, KLK5, SYNJ2BP-COX16, MT1M, NDUFC2-KCTD14, DRD1, CA6, ARMH4, F2R, H3C10, HCST, IRS4, LY6E, SERPINE1, CCR3, IL36G, LGALS7B, EPHA8, EMILIN2, SMIM10L3, PPP1R1B, PSCA, H3C1
Column: DataSheet1.pdf-27-ENSG00000235169

Genes (27): IRS4, RPS29, EVA1B, HCST, H4C12, DRD1, LY6E, SERPINE1, SYNJ2BP-COX16, PSCA, EMILIN2, LMOD1, H3C10, ARMH4, EPHA8, NDUFC2-KCTD14, KLK5, F2R, H3C1, VWC2, LGALS7B, PPP1R1B, ISG15, CA6, CCR3, IL36G, MT1M
Column: DataSheet1.pdf-27-SMIM1

Genes (25): SHPK, AARD, ANKRD36B, PLEKHG6, KLK5, BCAR3, TRANK1, CPT1B, TOR4A, STARD8, MLC1, CCDC197, CADPS, DEGS2, SREBF2, KRT24, CLEC2B, PTP4A3, APCDD1L, ULBP1, S100A14, TUB, KLK8, EPHA8, IGSF9B
Column: DataSheet1.pdf-28-Gene_id; DataSheet1.pdf-28-Gene_name

Genes (14): ISG20, CHRNA4, LRRC3B, CIITA, HCN1, PLCL1, FAT4, DEGS2, CREB5, ULBP1, ORAI1, SPARCL1, SPON1, PTP4A3
Column: DataSheet1.pdf-29-ENSG00000131941; DataSheet1.pdf-29-RHPN2

Paper: PMC12364684
